Source: Rummagene, which extracts columns of genes from supplementary tables. Genes are given as human symbols even where the study used another organism, and not in the table's order.

Genes (11): CCL2, CCL3, CCL4, CCL8, CXCL14, HGF, IL10, IL17A, IL6, IL7, VEGFA
Column: cancers-15-01324.nxml--Cytokine
Caption: has been reported to engage in the immune responses in cancer patients after LITs (**Table 2**)  Cytokines involved in the local and systemic responses to locoregional interventional therapiesIFN-γIL-6IL-7IL-10IL-17CCL2CCL8CXCL14CCL3CCL4TNF-αTGF-βVEGFHGF

Paper: PMC9954096
